Source: Rummagene, which extracts columns of genes from supplementary tables. Genes are given as human symbols even where the study used another organism, and not in the table's order.

Genes (556): SRSF6, MCM4, CHN2, CTPS1, GPR37, ARMC8, SLC27A3, GCAT, NASP, SLC35F5, LGALS3, CDK5RAP2, HELZ2, PYCR1, PDLIM5, EIF2S2, HSPA2, RPS7, KLHL36, FUOM, FBXL5, EIF4EBP2, KRT18, CPNE1, UBE2K, KIF1B, ACAD9, TIGD2, MT1G, PROX1, CCT5, DNMT1, SLC33A2, TIA1, RASSF9, MCM7, SIDT2, SNAP25, CNNM2, EGR1, ASB7, SOCS2, SESN3, MAPK3, CILK1, TUBB3, GALNT11, EFEMP1, GDF15, ANGPTL2, GPX2, MGLL, MTHFD1L, ALDH6A1, TIMELESS, GMDS, RALGDS, GABRB1, GPT2, ZNF669, CCNDBP1, SRM, LPAR6, LONP1, LGALSL, DUSP1, NFKBIB, RTN3, SLC44A3, FBXO11, SMPDL3A, RBPJ, LOXL4, DYRK2, DKK3, POGLUT2, BEND7, KIF3B, H2BC12, DENND1A, IFRD2, BCAT1, LCP1, HMGN2, HELLS, SUGCT, SLC30A1, IGFBP1, CDC14B, NELFE, CENPM, HNRNPU, REXO4, PALM2AKAP2, MT1X, MKKS, HMGCS2, CADPS2, CAPN5, GTF2H5, AOX1, TPM2, NME1, RPS27L, TYRO3, VARS1, TSPAN17, SLC13A5, TSC22D1, PAQR9, ASGR1, WDR33, KCTD6, DSCC1, ADGRV1, CGGBP1, SRPK1, ZNF503, MUTYH, SRSF5, FAM3A, MVD, CYP51A1, TRIP6, ASF1B, NTS, FADS2, ZNF703, RO60, RAB43, BMF, GLIPR2, TMEM185B, PROM1, SON, TTC39C, HABP2, F11R, BZW2, PCMTD2, ABL1, DNAJB6, ATG4B, TMEM106C, SEC22C, JADE1, RCC2, ABCB9, PFKM, PPP1R15A, TEAD2, MKNK2, FKBP4, MCRIP1, UCP2, BNIP3L, DDC, GALE, TOMM40, EFCAB11, ISOC2, WDR18, CA4, USP48, SNX5, HNRNPA2B1, CDC42, EDNRB, DBN1, PRXL2C, VPS26B, GHR, ELL2, TIPRL, IFT25, GLRB, MYC, GRIA3, SP8, HINT3, NR4A2, PHB1, SLC18B1, HYI, ADPRHL1, AKIRIN1, LPCAT3, FANCI, ARL5B, SERINC3, PAFAH1B3, TTC14, H1-10, PPP3CC, NIBAN2, NINJ2, OPLAH, UPF1, NUP88, PTEN, GGCT, DCAF7, FAM89A, AGMAT, MPZL2, MTHFD2, MAPK1, TFF2, H2AC19, FOS, PLCG1, C19orf33, NFKB1, TYMP, B9D1, TM2D2, PNKP, IL17RB, PRADC1, TOX3, TGM2, GNA12, TM7SF2, WDR46, PHLDA1, TMEM170A, CHMP1B, HNRNPR, SF3A3, RPS24, HCAR3, PLAU, TNPO2, MTRR, LAD1, PPP2R5C, GNA13, UBL3, LOX, DHRS3, HEBP1, MED13, CDS2, UBQLN4, FASN, RASSF1, SLC2A6, PDK3, ECH1, POLA2, CDKN1B, ZC3H11A, NES, DUT, OSBPL1A, AP3M2, RELN, PNP, TLE5, NDUFAF1, PLD6, IRF2BP2, DDX23, NME3, NUDT16L1, PHACTR2, UPF2, CNDP2, ALDH18A1, ARL6IP1, CDC25B, HSPA5, CKS1B, PECR, LRP11, GALK1, PSMB10, OGT, TP53INP1, KRT8, SARS2, SLC30A10, PAICS, MMP23B, RPL29, PPHLN1, TLE4, CDC45, SMARCD3, MKRN3, HCFC1R1, ETNK1, SMPD1, UBE2D3, RRAGD, H2AC6, LGALS8, BEX1, TNFRSF21, CEACAM1, UBE2V1, GFUS, MAP2K2, LIPC, STEAP3, GMPPB, CCNY, SEL1L3, SARAF, ECE2, IRS2, TMTC4, KIFAP3, AADAC, RAB40B, GBP2, SAR1B, CMC4, PTTG1, BEX3, NSDHL, AJUBA, ZFP36L2, F2RL1, CCNYL1, UQCC1, FST, PRSS3, BNIP3, ACY1, TLE1, MASP1, PPP1R14A, LYPD6B, FDPS, GSK3B, ASNS, SMIM19, SLC39A5, TESC, NACC2, H2BC5, PFAS, DYNC2LI1, LTB, ARL2, MTFP1, AMT, SMOX, ZIC2, HNRNPAB, TRMT1, MAFG, SLC4A11, RRAGA, GART, LMBR1, MCM6, UBE2D4, SLC25A10, WDR54, EDN1, GLTP, DNAJC30, SENP2, PDZK1, SORD, DNAJB2, THAP10, ADM, TM4SF4, NNMT, DUSP14, SYNCRIP, FBXW2, GAB2, AGR2, FAM171A1, TCEAL3, GOLGA8B, PPP1R3C, VWCE, TMX4, MCM2, POLR3GL, AKR1B10, SI, ANXA3, ARL4A, TTL, SLC40A1, TRMT5, PLA2G12B, CREB3L2, SLC37A4, GRB2, MAPKAPK3, HK2, CPNE3, ELOVL6, PINK1, CHMP2A, PDE6D, HYAL1, CXADR, RUBCNL, RIPK2, H2BC11, UBE2H, ATP9B, ALDH1A1, CXCL2, MPPE1, TENT5A, THBS1, RPL36A, ASS1, CDK10, DSE, FAM107B, KIAA2013, THOC6, ATAD3A, FES, SPRY1, IPO4, TSPAN8, NEMP1, HACL1, GCSH, POLA1, SFXN4, VEGFB, TST, NR2F1, ATPAF1, PRMT1, SSH3, VIL1, SPIN1, PCSK9, ALKBH6, RPL14, PHC2, CHDH, FRMD6, SIGMAR1, RBMS1, TSPO, ZRANB2, UGCG, SLC7A10, FOXC1, NBPF1, TMC6, COL5A2, GADD45A, CD7, CDH1, GCLC, ANXA4, OAT, RAP1GAP, FZD5, PLAC8, NT5C, HSPA8, SLC1A3, COMTD1, GNG5, ZBTB7B, HSPB1, KRT19, SOS1, CYP20A1, TMEM140, H4C8, CIDEC, KPNA3, DHX37, TMEM248, GALT, AKR1A1, GLCCI1, CAV1, ENO3, SLC4A7, DCTPP1, MT1A, CYP1A1, CCND1, HSD17B2, KMT5B, ARL2BP, BOLA2B, NECTIN3, CPB2, ACACA, LTA4H, HSPH1, MXD4, STMN1, LGSN, GUCY2C, ACMSD, CCT6A, MYO1A, GATM, SCGN, AKR1B15, SEMA4F, SLC22A9, DUSP6, PDE5A, NUDC, SFN, SLC66A3, RBPMS2, EXOSC5, CAV2, MCM3, CRIPT, FGFR4, MT2A, RRAGC, CCNG2, MCM5, SPATA20, TSPAN4, ACAA2, SKAP2, FBXW7, MRPL11, CFAP144, GNG4, NFKBIZ, RSPH3, SLC25A4, MAOA, UQCC2, KLF6, DEPP1, RRP12, CSTF3, CXorf38, HSPA1A, RANBP1, AMZ2, AHR, PPP1R14B, BBOX1, HAMP, TATDN3, BOLA2, EEF2KMT, MT1E
Column: TX-004-c5tx00173k-s001.xlsx-4hs_-_LOW-Unnamed_1; TX-004-c5tx00173k-s001.xlsx-4hs_-_HIGH-Unnamed_1
Caption: Click here for additional data file

Genes (556): ZDHHC12, TESC, H2BC12, PDLIM7, FGFR3, ARL5B, NUCLEOLIN, PLD6, MCM5, LGALSL, TP53INP1, ZFP36L2, DGKQ, GSK3B, UPF2, HSPA1A, PDE6D, HSPA5, MCM7, DUT, SLC7A10, GABARAPL2, IFRD1, RPS24, CYP1A1, RPS7, IPO4, SLC39A5, TEAD2, PAICS, SMPD1, ARL2BP, SRM, IFT20, EIF3D, TATDN3, CFAP144, RAB40B, CDS2, ALDH3B1, CHDH, TP53I13, RAB3IL1, PNPLA2, SEMA4F, MVD, PTEN, GTF2H5, MYC, ICAM3, H2AC19, PFAS, CHLSN, SLC17A9, FST, MPZL2, ACTN1, ELOVL6, SIRT2, SRPK1, NTS, TMEM97, MT1A, NT5C, AMT, IRF2BP2, PROM1, CAPN5, RAB43, RND1, LPCAT3, RCC2, HSD17B12, BNIP3, GABRB1, AJUBA, MCM3, MPPE1, EEF2KMT, RPL36A, TMEM170A, SLC22A23, PPP1R15A, IGFBP1, COMTD1, UPF1, ZFR, PCSK9, FLVCR2, UBL3, MT1F, TSPO, SAR1B, TPM2, TSPAN17, TTC14, NME3, CPNE1, RRAGC, KIF3B, FBXW2, DUSP1, TCIM, TM7SF2, OGT, PTTG1, HSPH1, SRSF5, KMT5B, PRSS3, ARL6IP1, ABHD12, MGST2, EFCAB11, TLE4, POLR3GL, LGSN, SENP5, MT1H, GFUS, BRI3, MIS12, ASGR1, UBE2K, F2RL1, CXCL2, TRMT5, ANKRD39, PAQR9, GPX2, EMC3, RAD51AP1, GUCY2C, LPIN1, PRRT3, SLC22A9, SCGN, TERF2, ALDH1A1, UBE2D4, LSS, BEX3, BID, EVA1B, H2AC6, CIDEC, FDPS, ORC6, CAV1, TMEM185B, SHMT2, CCT5, TNFRSF21, SLC41A2, SAMD11, CMC4, SLF2, B9D1, TARS1, CADPS2, RRAGD, MAOA, PLAC8, HNRNPA2B1, GCLC, SARAF, SARS2, FZD5, AOX1, TMX4, KLHL28, ALDH18A1, LCP1, CDK5RAP2, HYAL1, CHN2, MAPKAPK3, HSPB1, ZIC2, MKKS, JADE1, SLC37A4, ASB7, PPAT, UGDH, MCM2, PSMB10, DNAJC22, HMGN2, BCAT1, AKR1B15, CPS1, H2BC5, BZW2, ABI2, GNA12, GLRB, ABTB1, CDC45, AMZ2, CXADR, DHRS1, ETNK1, AKR1B10, PEX11B, CEACAM1, EGR1, MED13, MGME1, DUSP6, CNNM2, NFKB1, MT1E, LRP11, AARSD1, TSPAN33, HEBP1, KIAA2013, ICA1L, FANCL, ECH1, ATG5, PLAU, CCT6A, LGALS8, SENP2, STAT1, LIAS, BSCL2, FRMD3, CKS1B, EPCAM, DAGLA, ARMC8, PHB1, GPR37, AP1M2, SLC66A3, AHR, TM2D2, PLGRKT, UBE2H, IL17RB, ANGPTL3, IFRD2, PRMT1, ZBTB7B, SRSF6, AKR1A1, MTHFD2, BRK1, MT2A, ZRANB2, NEMP1, FASN, BMP4, LIPC, RPL14, PIAS2, KPNB1, TFF2, SLC18B1, CRIPT, HSPA2, TMEM106C, GGCT, CDC14B, SFXN4, H1-10, GART, POLA2, AIFM1, PODXL, NUP160, SF3A3, KHDC4, PKIB, SCD, BBOX1, ACMSD, MCM4, KCTD6, PLPP5, CCND1, PRKDC, CAV2, EDNRB, SLC66A2, ATF6, PCOLCE2, SERP1, ISOC2, SLC49A4, THBS1, VPS26B, NES, SMARCA1, MT1G, WDR54, ZNF280D, MT1X, TSPAN8, BMF, MFSD6, A1CF, THOC6, CCNG2, UBQLN4, CYB5R1, DPYD, SLC4A7, ACACA, HABP2, TUBB3, LMBR1, GRIA3, KIFAP3, GLCE, FUOM, HCAR3, SOS1, DHRS3, FOXC1, NINJ2, SI, PALM2AKAP2, NASP, IL11RA, TGM2, CPB2, HINT3, EDN1, OPLAH, PYCR1, AMMECR1, TENT5A, ACAD9, PCF11, SLC30A10, SREBF1, MAPK1, FAHD2B, ZFP36, ETFDH, VIL1, GLUD1, GAB2, MTTP, CSNK1D, IRS2, RASSF9, LAD1, RPL29, VCAN, THAP10, PPP1R3C, PHLDA1, ADPRHL1, FAM107B, DNAJB6, GPT2, SOCS2, EXT2, TM4SF19, TM4SF4, ANXA4, GALK1, OSBPL1A, CSTF3, CDC25B, DYNLL2, EIF2S2, LTA4H, CYB5A, MMP11, GALNT11, NME1, AKR1C4, MKNK2, MCRIP1, SLC40A1, SLC33A2, TTL, TYRO3, BEX1, TYMP, SNRPA1, FOS, ACLY, TTF2, GPR137, ADGRV1, FAM89A, HSP90AB1, PDZK1, HNRNPU, BNIP2, NUP88, CHMP1B, ATL3, BEND7, TMEM248, ASGR2, OAT, GRB14, ASF1B, RALGDS, CYP51A1, POLA1, ACY1, RSPH3, CENPM, GCSH, ABCB9, ANXA2R, FGA, PECR, IARS1, KRT8, ADM, DDC, FOXP1, SLC30A1, ELP3, ATP6V0C, KLF6, HELZ2, ASS1, SNX5, PRXL2C, H2BC11, DNMT1, CA4, FAM3A, TST, TNPO2, PRADC1, ABL1, TTC39C, CCNDBP1, RPRD1A, TBC1D19, MLLT11, DSE, LTB, DAB2, TOM1L2, DSCC1, SIDT2, CCNYL1, GATM, NUDT16L1, MUTYH, LONP1, AGR2, TSPAN4, FAM89B, GNA13, GMPPB, WDR33, TFPI, HSPA8, SYNCRIP, DHX40, FNDC3A, LOX, ACSL4, MASP1, SFN, ZNF703, POLD4, YIPF1, ACAT2, MAP6D1, CGGBP1, TIA1, MTRR, LPAR6, DCXR, VAMP3, FGFR4, UQCC1, RELN, SLC25A4, MTHFD1L, CHD9, AP3M2, SH3BP4, EXOSC5, SEC22C, FADS2, GDF15, C12orf56, LYPD6B, ATPAF1, PPP3CC, UCP2, ATG4B, DCTN3, ATP6V0E2, KLHL36, PDSS1, AGMAT, ARSD, MKRN3, SOX9, DGCR6L, SEL1L3, STMN1, GMDS, ARG1, MYO1A, UBC, INAVA, BANP, FIG4, KDELR3, ZNF503, H4C8, NR4A2, VARS1, PINK1, TMTC4, EIF4EBP2, COL5A2, PPP1R14B, PNP, TMEM140, RANBP1, GAD1, GLCCI1, METTL3, ATIC, SEC23B, SUGCT, GLTP, CYTH1, SESN3, SH3GLB1, GSDME, HACL1, CREG1, WDR18, CTPS1, SET, NSDHL, MXD4, FADS1, PLA2G12B, NACC2, GLIPR2, BCAS4, RBPMS2, CDH1, PDE5A, ISCU
Column: TX-004-c5tx00173k-s001.xlsx-4hs_-_HIGH-Unnamed_6
Caption: Click here for additional data file

Genes (530): HNRNPA2B1, THBS1, CHMP1B, SLC4A7, SPSB1, HNRNPAB, ALDH18A1, SON, AJUBA, MCM2, NDFIP2, BEX1, TIA1, BRI3, LGALS8, SLC40A1, HSPB1, LSS, GLCCI1, DUSP5, TTC14, FBXL5, LTA4H, PLD6, PMF1, DSCC1, CXCL2, PPP1R14B, HES1, FOXC1, PRTFDC1, UBE2H, POLR3GL, PROM1, MT1E, SLC17A9, CGGBP1, H2AC6, RPL29, SLC39A5, TSPO, MIS12, CREBZF, UPF1, CEACAM1, NACC2, SLC37A4, ABTB1, ATP6V0C, ETNK1, BMF, CYTH1, SLC4A11, DUT, CCNB1IP1, TOM1L2, SI, GATM, KLF6, FIG4, PTEN, TNFRSF19, PEX13, CPNE3, RPS24, KDELR3, DAB2, SLC30A1, HEBP1, AKR1B15, RBPMS2, H1-10, TPM2, MTARC1, MYC, EFCAB11, MTTP, TP53INP1, GALE, RPS7, MOB1A, KMT5B, FBXW2, ZFP36, METTL3, PHLDA1, FAM3A, IGSF1, TESC, WDR18, GNA13, PECR, AKR1A1, TSC22D1, PLA2G12B, WBP1L, EFEMP1, BMP4, DDC, CTPS1, DSE, FYTTD1, PDE6D, DNMT1, SELENBP1, SAR1B, JADE1, CYTH2, RBMS1, SENP2, DHRS3, COL5A2, FGFR3, SCGN, CCNJL, PLAU, NELFE, GALK1, KIAA2013, HSPA1A, TMEM185B, MAPK1, CDS2, EXOSC5, MMP11, FGFR4, CBLB, AARSD1, MPPE1, CCN1, TLE4, FOXP1, CCND1, GPX7, SEL1L3, MFSD6, SLC25A10, MACIR, NPC1L1, DAGLA, H2BC12, LYPD6B, LRRC8A, SP8, LRIG1, SARS2, GPT2, EDN1, CSTF3, SPRED1, MVD, ABL1, SPRY1, SOAT2, EIF2AK1, FST, GLTP, TYRO3, GPR37, HK2, USP3, SNRPA1, CDC45, NR4A2, SLC7A10, HELZ2, BCAT1, ENO3, TNFRSF21, RCC2, PEX11B, TFF2, PDSS1, TMEM140, PRKDC, DGKQ, TGIF2, PRXL2C, PAICS, MCM5, GSK3B, CPNE1, TEAD2, PDZK1, RND2, ARG1, FUOM, SPR, CXorf38, FAM47E-STBD1, MAOA, PCSK9, LPIN1, NINJ2, DGCR6L, CHLSN, SRSF5, GMDS, AKR1B10, VWCE, FDPS, TMEM170A, BNIP3, ELL2, DENND1A, A1CF, GLIPR2, CCT6A, GFUS, IGFBP1, MT1A, GLYCTK, PRSS3, GUCY2C, CHN2, MTHFD2, FLVCR2, KIF1B, ALDH3B1, LOX, NT5C, PRMT1, CSNK2B, SNX5, SLC22A23, MT2A, GRIA3, LMBR1, ASB7, BBOX1, SLC66A2, SLC49A4, POLD1, TRMT5, STAT1, EPHX4, BEX3, TM4SF19, FAM89A, ACMSD, B9D1, MPZL2, AHR, ACY1, LIPC, H2BC5, WDR33, ZFP36L2, RAB30, POLA1, CDC14B, CKS1B, MAPKAPK3, ARHGEF3, MAPK3, ASF1B, FRMD6, ADM, LPAR6, FADS1, FABP5, CENPM, RANBP1, SEC22C, WDR54, RELN, LGALSL, LGSN, RRAGA, AGR2, RPL36A, GABRB1, CYP1A1, ATF6, EMC3, AGAP1, TSPAN8, RTCA, DYNLL2, CXADR, VARS1, CAV1, SH3BP4, TIGD2, ZNHIT6, PNKP, ITIH2, NME3, NCOA7, CFAP144, HACL1, MAFG, SCD, UCP2, PRRT3, VPS26B, PPP1R15A, ACAT2, PCLAF, FAHD1, UBC, CSNK1D, PLAC8, SLC66A3, CA4, FAM107B, ARL6IP1, SLC22A9, MXD4, CRIPT, CCNDBP1, SPATA20, LIMK2, RALGDS, TCIM, SRSF6, ARL5B, TMEM248, SARAF, PYCR1, UBE2D4, PDE5A, SRM, IRF2BP2, TENT5A, HMGN2, FGA, H2BC11, EDNRB, AP3M2, RRAGD, IFT20, TM4SF4, ASS1, GART, CCNG2, PPP1R3C, PAQR9, GCSH, MT1G, FOS, FRAS1, GNA12, TMTC4, KIF3B, IRS2, ZNF35, GLUD1, SLC33A2, GDF15, ISCA1, DNAJB6, HDGF, DCTN3, RASSF9, EGR1, TERF1, GBA3, OLFML3, MRPL11, SRGAP1, RIPK2, TGM2, PGM1, IPO4, LAD1, PCYT2, ARL2BP, PKIB, PSMB10, HSPA5, NAGLU, DUSP6, MT1F, SPRY2, DUSP1, ELF3, CYB5R1, ZRANB2, CDK10, USP48, SEMA4F, CDK5RAP2, SENP5, NES, KRT24, PEMT, CDK2AP2, RAB43, ACACA, NFKB1, RBM39, PTTG1, KLHL36, MTHFD1L, CNNM2, TRIB1, ACAD9, MKNK2, RMND5A, PLPP5, NSDHL, BEND7, THOC6, CHCHD10, IGDCC3, SUGCT, ANGPTL3, CMC4, GAB2, MTHFD1, PAFAH1B3, WDR46, GGCT, CPS1, ZBTB7B, HSPH1, SMOX, DDX5, INAVA, FADS2, NTS, SLC18B1, CCT5, ASNS, KRT8, MCM3, CYB5A, DHX40, HSPA8, OPLAH, LPCAT3, DPYD, CKB, LRP11, HYAL1, MT1X, FZD5, MAFF, SFN, ARL8B, ETFDH, CDC42EP2, RAD23B, PON1, CPB2, TUBB3, HCAR3, PNP, IFT25, GAMT, EEF2KMT, NASP, SYNCRIP, SIDT2, UBE2K, ASGR1, COMTD1, AP1M2, ALDH1A1, SFXN4, ASGR2, ZNF503, FNBP1, SESN3, DUSP16, TYMP, RAB3C, ETFRF1, HABP2, GNG4, NEMP1, NME1, SSH3, SIPA1L2, SLC35E3, UBL3, PPP3CC, C12orf56, GOLGA8B, CNDP2, BTBD3, KIFAP3, FES, AOX1, GABARAPL2, SREBF1, LTB, MTRR, IL17RB, MT1H, MKRN3, TLE1, TTL, PCOLCE2, TRAP1, AMT, MKKS, ATP2B1, TLE5, FBXO11, RSPH3, SLC35F5, IFRD2, NUP88, CAPN5, F2RL1, HINT3, FASN, ABHD15, ADGRV1, SOCS2, SGK1, SLC27A3, TSPAN4, OGT, ABCB9, DYRK2, VIL1, UQCC1, LMTK2, GMPPB, AGMAT, RRAGC, MYO1A, ZNF703, UPF2, BZW2, TSPAN17, ELOVL6
Column: TX-004-c5tx00173k-s001.xlsx-12hs_-_LOW-Unnamed_1; TX-004-c5tx00173k-s001.xlsx-12hs_-_HIGH-Unnamed_1
Caption: Click here for additional data file

Genes (518): MTHFD1L, MYO1A, PAQR9, CNNM2, GPX2, ARL2BP, SCGN, FBXL5, VEGFB, COMTD1, RBMS1, PEX11B, AGR2, GCLC, TMEM140, ZBTB7B, ZNF35, PAFAH1B3, JADE1, BMF, THBS1, ADGRV1, HMGCS2, MT1A, TGIF2, HSPH1, TIPARP, SFN, PLAC8, IGFBP1, UQCC2, SARAF, SINHCAF, WDR46, RPS27L, IFT25, H2BC11, PROM1, CDC14B, NFKB1, LSS, PPT2, LGALS8, DDC, PDZK1, PSMB10, NSDHL, MAFF, ISCA1, DUT, HSPA5, UBC, NFKBIB, BEX1, GSDME, MUTYH, SOCS2, H2AC6, PRXL2C, IGSF1, HNRNPAB, CYTH1, RRAGD, NASP, GAB2, NEMP1, GLUD1, SCD, RIN2, ZNF503, SENP5, VPS28, PAXX, SPATA20, BCL2L1, BZW2, TTR, TRMT5, PLA2G12B, CMC4, WTAP, GPT2, AADAC, EMC3, SAR1B, TLE1, ABL1, YIPF1, FAM107B, MXD4, LAD1, GALT, ALDH18A1, GMPPB, SH3BP4, SUGCT, ZDHHC4, BTBD3, EEF2KMT, KIFAP3, GABRB1, TSPAN4, WDR33, SMOX, LRRC8A, POLA1, ITIH2, CKS1B, RASSF9, OPLAH, ZNF669, IFT20, GOLT1A, HK2, CREBZF, PDE6D, NELFE, CPS1, AP1M2, SRSF6, GFUS, MCM5, ACMSD, MT1F, VARS1, ELP3, UCP2, RELN, SLC25A1, FAHD1, EBAG9, PYCR1, OAT, SRSF5, PLAU, HYAL1, HEBP1, ARL5B, SLC30A1, MYC, PECR, RIPK2, FASN, AP3M2, MAPK3, PLXNB2, GDF15, FADS1, ACAT2, NT5C, CTPS1, KAZALD1, OCLN, KMT5B, HNRNPA2B1, HSD17B2, TGFBR3, PPP1R15A, DNAJB6, SFXN4, GMDS, RBPJ, PPP3CC, SLC17A9, UBE2K, DAB2, SEL1L3, CEACAM1, RBP1, GALK1, GBA3, TSPAN8, BMP4, HSD17B14, ASNS, PLXNB1, AKR1B15, NMD3, MTTP, LTA4H, LGALSL, NME1, ACACA, DUSP1, GGCT, ASGR2, SLC13A5, H2BC5, RND2, AJUBA, TTC14, PCOLCE2, DENND1A, NES, GART, IGDCC3, NABP2, UPF3B, BOLA2B, TGIF1, SRM, PHACTR2, KLHL36, F2RL1, FOS, DHX40, AOX1, SARS2, PFKM, NPC1L1, MT1E, MTRR, TIA1, SLC25A4, CSTF3, TLE4, MMP23B, ADM, MT1G, CCN1, SPRY1, CCNDBP1, DUSP5, CAV1, GSTA1, EFCAB11, UGCG, FIS1, TSC22D1, DSE, GLIPR2, POLR3GL, BCAT1, NRIP1, MPPE1, CHCHD10, HNRNPU, DYRK2, IRS2, SLC18B1, EIF2AK1, DHRS3, ACSL4, GLCCI1, PHLDA1, FST, UBL3, LCP1, RPL36A, TNFRSF21, GCSH, MKNK2, HES1, LOX, IPO4, INAVA, RPL29, CHKB, PCSK9, IER3, BNIP3, BBOX1, ASGR1, VIL1, SLC35F5, SSH3, SFXN5, TP53INP1, FADS2, VTN, HMGN2, SLC22A9, CAV2, FAM89A, TMTC4, OLFML3, MT1X, EDN1, HINT3, ARL4A, CGGBP1, CPB2, RPS24, ASS1, MAPK1, ARMC8, PPP1R14B, FRAS1, CHD9, MCL1, ABTB1, LPAR6, FRMD6, GUCY2C, AKR1B10, SLC7A10, DEGS1, TES, BEX3, EDNRB, IFRD2, TMEM185B, GPX7, A2M, HSPB1, LPIN1, PRMT1, FBXW2, NCOA7, TUBB3, ELF3, ZFP36L2, THOC6, DUSP6, MVD, CIDEC, PON1, SLC40A1, UBE2D4, SOAT2, DCBLD1, TOR1A, DGKQ, ECM2, TPM2, SUSD2, NR4A2, CXADR, KRT8, NME3, GNA13, SYNCRIP, RAD23B, SLC25A10, PAH, TMEM170A, MPZL2, NDFIP2, APRT, AHR, ZNF703, HCAR3, CYP1A1, OGT, SLC66A2, ASF1B, LIPC, SEC22C, PARM1, PAICS, ATP1B1, TNFRSF19, HABP2, DNMT1, ITPRIPL2, TCIM, MTHFD1, UBE2H, SLC37A4, PPP1R3C, COL1A2, B4GALT5, VPS26B, CPNE3, NDUFAF1, DHRS1, DUSP16, NAGLU, ECH1, HCCS, EXOSC5, TESC, TTL, HSPA1A, RPS7, ERRFI1, AKR1A1, CXCL8, SIPA1L2, GNA12, SIGMAR1, TM4SF4, TIGD2, ELOVL6, CTNNB1, KLF6, CFB, SLC39A5, TMEM248, CDK5RAP2, ELL2, PIAS2, SLC4A11, ARL6IP1, MAOA, FDPS, GNG4, CRIPT, BNIP2, SNX5, FAM151A, NACC2, SPSB1, SREBF1, LRP11, LGSN, VWCE, ABCB9, TSPO, PDIA5, UPF1, SENP2, CENPM, WDR18, LTB, B9D1, LPCAT3, HAMP, ACSS2, APOM, FUOM, CXCL2, SLC33A2, TFF2, RTCA, PTTG1, MT2A, TCEAL3, GATM, TYMP, USP48, LYPD6B, EHD4, CFAP144, HSPA2, METTL3, NFS1, TRNP1, KIF3B, ANGPTL3, SLC66A3, CDS2, CHMP2A, MOB1A, USP3, MCM3, FZD5, TGM2, SLC27A3, EGR1, A1CF, PCLAF, NINJ2, GADD45A, ETNK1, COL5A2, MRPL11, ARL8B, GLYCTK, CPNE1, GAMT, EPHX4, PDE5A, SLC49A4, CDK10, ATG4B, RCC2, VCAN, TLE5, TYRO3, AGMAT, TENT5A, TEAD2, CCNB1IP1, MAFG, HACL1, RELL1, ZFP36, AKIRIN1, UPF2, GPR37, LMBR1, PNP, CKB, SEMA4F, CHMP1B, PLD6, ACY1, MKKS, MGLL, EFEMP1, FGFR4, F5, AARSD1, GSK3B, S100A4, SELENBP1, SPRY2, FHL2, BCAS4, BAIAP2L2, NME4, H2BC12, ARG1, RRAGC, CDC42EP2, ACAD9, GRIA3, PRSS3, TSPAN17, CSNK1D, SPRED1, CA4, CSNK2B, ATF6, HELZ2, PDLIM5, KIAA2013
Column: TX-004-c5tx00173k-s001.xlsx-12hs_-_HIGH-Unnamed_6
Caption: Click here for additional data file

Genes (588): TMEM86B, BHLHE40, HNRNPA2B1, GLCCI1, MTHFD1L, DAB2, GDF15, CRIPT, TIPRL, CEACAM1, NR2C2AP, HSPA5, VCAN, TSC22D1, APOC3, ADM, RFWD3, FUOM, TGFBR2, CAV2, UQCC1, H2BC5, TCIM, NBPF14, GPR37, MUC13, FOXC1, SNX5, PDE6D, WDR43, FBL, PNPO, PTEN, CALD1, H2AC19, AKR1B10, TRIM24, KIAA2013, PINK1, SDCBP, UBE2D4, SERPINH1, FDPS, TNFRSF21, SLC2A6, AJUBA, SLC13A5, KLF6, PROX1, GSTA1, MED13, H2BC11, VPS26B, SESTD1, RBMS1, MTFP1, ASGR1, BOLA2, AADAC, GSTA2, PLAU, ARMC8, TYRO3, SLC25A24, CPNE1, H2AC6, GALT, POLR3GL, KRT19, IGSF1, BMP2, MYO1A, COL5A2, ACSL4, AP3M2, TESC, GPAM, F12, SAR1B, BEX3, BCAT1, ISCA1, PPP1R3C, NTS, TMEM140, TSPAN8, ALDH1A1, HK2, TMEM38B, NFKBIZ, DNAJB6, TSPAN17, ALDH18A1, KRT18, MCM7, BEX1, PAH, RHOB, CLRN3, CCND1, ARL2, DENND1A, PROM1, HACL1, ACAA2, PIGC, AMD1, EDN1, TCEA3, FADS1, TRMT5, CXCL8, PON1, RBPMS2, RBP1, SMARCD3, ICAM3, IPO4, LOX, MUTYH, HSPA8, ANXA4, KRT8, NEMP1, SARAF, MIMS1, PYCR1, ARL5B, POLA1, DUSP6, TMX4, CXCL2, SCGN, KCTD20, LMBR1, TRIB1, VEZT, RAB43, LGR4, SINHCAF, RASSF7, DSE, GPX2, RCC2, MCM5, WDR33, MCM10, TTL, EGR1, SRSF5, CCNYL1, CYB5A, COMTD1, MCM4, WASL, MAPK1, TM7SF2, CHCHD10, NBPF1, CDC14B, CDC45, FADS2, BLM, GRIA3, HSD17B2, PHLDA1, PAICS, POLA2, PTGER4, NME3, GSK3B, SLC30A1, EXO1, TGIF1, IER3, PRMT1, PON3, CABLES1, SIDT2, PHACTR2, NECTIN3, MPHOSPH10, DUSP5, SUSD2, SMPDL3A, FOS, OPLAH, TSPAN4, DDC, ARL4A, FBXW7, CDK10, FBXW2, RRAGC, SPTLC3, FZD4, FBXO11, HSPA1A, RAD21, ZNF280D, HABP2, UBE2D3, SMOX, SLC27A3, HAMP, MT1E, ZFP36L2, NES, GALK1, NUDT16L1, ASS1, H4C8, ACY1, ASNS, KIF1B, SPRY1, FAM111A, HELZ2, PCOLCE2, SP8, UCP2, E2F2, HDIP1, SNORC, MCM3, TMEM176A, CMTM8, TIGD2, GLIPR2, AGMAT, RIOK3, CHMP1B, ZNF22, SEC22C, RPS7, CCNDBP1, UGT2B11, ONECUT1, HYAL1, ADGRV1, LIPC, MT1H, AGFG1, FGFR3, IGFBP1, TUBB3, RPL23A, SLC37A4, SRXN1, CDKN1B, TIPARP, SKAP2, GINS2, SOCS2, CDC25B, A2M, SENP2, UBC, FASN, RPL17, SORD, EXOSC5, MKKS, TFF3, SAA1, LRRC1, SLC35F5, MAPKAPK3, UQCC2, CD7, PFKM, TPM3, CYP1B1, CORO7, MT1M, BEND7, LBR, LGALSL, CDC42, MYC, PI3, PAK2, DNMT1, RANBP1, GATM, PRSS3, DBN1, GMDS, UBL3, PLD6, SERPINA7, ZIC2, FBXL5, FZD5, CSTF3, TNFRSF12A, ZFP36, IFITM3, HPGD, CDS2, FANCI, CXXC5, TTC14, DYNLL2, RRAGD, DCUN1D1, WDR18, UBE2H, C19orf33, FAM89B, CAPN5, ECM2, ERRFI1, NINJ2, LGSN, TNFRSF19, MCM2, SMAD6, FST, SLC39A5, ACY3, RPL21, F2RL1, CDC25A, LOXL4, AOX1, CPS1, ETNK1, PNP, ACMSD, NT5C, BOLA2B, FAM107B, AKR1B15, CFH, SLC7A10, MXD4, GBA3, TFF2, ELOVL6, GAB2, H2BC12, ZNF669, VIL1, COL1A2, GABRB1, ANGPTL3, ECE2, MPZL2, CADPS2, CYP51A1, CXCL6, HINT3, AKIRIN1, PPAT, PDLIM5, MGME1, SF3A3, ARL5A, ISOC2, THOC6, TP53INP1, GAMT, SPATA20, GNA13, PFKFB4, MTRR, UNG, RPL32, IRF2BP2, ATG4B, FLNC, TMTC4, BNIP3, RPS6KA3, TM4SF4, SLC40A1, RPL36A, AKR1C4, FGL1, DYRK2, SERINC3, MATR3, UBD, OSBPL8, GCNT3, LRP11, ASGR2, MT1G, ZNF503, MKNK2, CNNM2, DCBLD1, PAFAH1B3, IFITM2, LGALS2, LYPD6B, MASP1, SLC66A3, CPB2, AGR2, DUSP1, PRXL2C, FRMD6, CFAP144, CSRP1, TLE5, KLF2, MT1A, MYL6B, LCP1, ERP27, SEL1L3, TSKU, ARL6IP1, MCM6, ELP3, RIPK2, HMBS, AKR1A1, SRSF6, TCEAL3, RASSF9, H2AC20, UBQLN4, GMCL1, LPCAT3, OAT, GLUD1, CCNB2, SUGCT, SULT1A4, BAG4, CCN1, EPCAM, BMF, NASP, LGALS8, FKBP11, SERTAD2, CXADR, CGGBP1, FOXA2, HNRNPU, MPPE1, CIDEC, GPX7, GADD45A, CCT5, PECR, GUCY2C, TSPO, TIMP1, HSPH1, PSMB10, CENPM, HCFC1R1, SLC18B1, TMEM170A, PLA2G12B, DHRS3, AHR, VWCE, ABCB9, MT1X, PCSK9, UGCG, CITED2, NNMT, MAPK3, UPF1, ZFAND5, CREG1, C4BPA, PDE5A, THBS1, B9D1, SLC25A4, BBOX1, SFXN4, HNRNPR, PAQR9, UBE2S, MT1F, STOM, AIDA, EMP3, CDH17, ZC3H11A, VARS1, PPP4R2, SFN, NEU4, CYP1A1, EBAG9, LAD1, BZW2, TOX3, TLE4, TPM2, LTA4H, CAV1, TYMP, PDZK1, MTTP, FAM162A, UBE2L6, GPT2, PPP1R15A, CXCL1, GART, MT2A, HMGCS2, SLC4A11, CDCA5, EEF2KMT, PHB1, SI, SSH3, LGALS3, HSPA2, FAM89A, GBP2, SEMA4F, RPL14, EIF4EBP2, TMC6, RPL29, PPP1R14A, PTTG1, SGK1, GFUS, NACC2, POLE2, SOS1, F11R, PMP22, MAOA, SARS2, TLE1, GNG10, RPS11, PARP2, LPAR6, PPP1R14B, DCTPP1, TDO2, SERPINC1, CA4, BCLAF1, RPS15, HSPB1, SREBF1, ARL2BP, GMPPB, SYNCRIP, OGT, SLC22A9, NSDHL, UPF2, ECH1, PLAC8, ACACA, H1-10, TBC1D23, GNA12, WDR54, SIGMAR1, ANXA3, PLCG1, UBE2K, NME1, CFB, RELN, HMGN2, CKS1B, ARG1, TENT5A, TGM2, SOAT2, NFKB1, SLC33A2, TIA1, CDCA4, KMT5B, CEBPD, TEAD2, CD68
Column: TX-004-c5tx00173k-s001.xlsx-12hs_-_HIGH-Unnamed_11
Caption: Click here for additional data file

Paper: PMC4692330
